Gene lists read by software from the paper's tables and supplementary files (Rummagene). Names were converted to human gene symbols, whatever the organism studied; row order is not kept.

Genes (15): G0S2, STAT5A, NFATC2, TIMP3, GADD45A, ID4, GSN, ADAMTS9, AFAP1L2, TGFBR2, EGR1, TXNIP, SOD2, L3MBTL4, NOTCH1
Column: Table_7.XLSX-Table_S7_Overlap_DEGs_with_TSG-Overlap_DEG_with_TSG
Caption: tumor tissue compared to normal tissue from TCGA (Figures 4A,C and Supplementary Tables 6, **7**)  Click here for additional data file

Genes (168): STING1, CDC42EP2, FSTL1, KISS1, DIO2, DNMBP, ABLIM1, SUSD2, TMEM163, RHPN1, MYO1D, AFAP1L2, MDFI, SNCG, TENT5C, ENG, OASL, ZC4H2, IL1B, UCN2, S1PR5, SRGN, JCAD, ARHGDIB, IFIT3, TC2N, CALB2, GLUL, GALNT6, GDF15, UNC13A, NEO1, FRMD4A, SLC7A11, EFNA1, PLEKHA6, IFIT2, MMP14, OAS3, F3, ID4, TCAF2, SIGIRR, CCDC88C, ZG16B, GSN, CNTNAP1, RRAD, TNC, TXNIP, SDR42E1, IFIT1, STAT5A, NRROS, PNMA2, ITGA5, SLPI, ADAM8, KIAA0040, KCNAB2, TMEM92, SERPINA1, OAS1, EGFL7, ENTREP1, C1QTNF6, ZNF85, TNFRSF14, FRMD4B, KLRC2, CDH11, CYP2J2, CD33, CSGALNACT1, PIK3CG, TGIF2LX, BCL2A1, DNAAF3, KSR1, MGLL, RAPGEF3, CST2, EFNB2, G0S2, GMFG, DKK1, LZTS2, GSTM1, RGS16, ZFTA, PARM1, FZD8, ANXA10, TMEM42, SERPINB9, CARD16, AQP3, GRK5, LRRC20, ADAMTS9, ETS1, ADORA1, DOCK4, TMEM71, XYLT2, BNIP3, COL7A1, APOL3, MARCHF4, CHRNB1, EREG, ARHGAP27, PLCB2, SCARF1, L3MBTL4, IGFN1, ANOS1, MMP13, NFATC2, F2RL1, DPYSL2, TUSC3, SOD2, GADD45A, AADAC, FAM43A, PTPRE, FGD6, KCNS3, HR, PHACTR1, NOTCH1, CST4, COL27A1, ASGR1, ITGB4, CST1, MUC1, ABCG1, SPDEF, GBP2, PARP10, IFITM2, ST3GAL1, CEMIP, LOXL4, GRAMD1B, COL12A1, ARHGAP31, TMEM45B, RFTN1, ARRB2, GPNMB, NRP2, NPDC1, AFAP1L1, PLAT, TIMP3, ROBO4, PTH1R, NELL2, HYAL1, NAV1, ZNF736, TGFBR2, CHRDL1, EGR1, LMO2
Column: Table_4.XLSX-Table_S4_DEGs_in_RNA-seq-Gene
Caption: an RNA-sequencing (RNA-seq) based transcriptome analysis with WT and ΔCRE cells (Figure 4A and **Supplementary Table 4**)  Click here for additional data file

Genes (5): ADAMTS9, TXNIP, NOTCH1, STAT5A, HPRT1
Column: Table_1.XLSX-Table_S1_qRT-PCR_primer-Unnamed_0
Caption: Data was normalized to human hypoxanthine-guanine phosphoribosyl transferase (HPRT). Primer sequences are provided in **Supplementary Table 1**  Click here for additional data file

Genes (584): ZFHX3, RBMS3, GJA1, GSDME, BMPR2, RECK, ATMIN, OSGIN1, NAPEPLD, RASL10A, SLIT2, CDKN2C, DICER1, TCF7L2, ARG1, GAS1, HIC1, KIF7, PPP2R5C, DMBT1, FBLN1, KRIT1, ADAMTS18, CBFA2T3, PDSS2, AIF1, CXXC4, TAGLN, TXNIP, PTCH2, MARVELD1, RACK1, AHNAK, KDM6A, PKD1, CDH13, FHIT, WNK2, SDHD, MAPK10, VWA5A, DAB2IP, CDH5, HEPACAM, PAX6, CLDN1, RPL5, PACRG, GSTP1, BMAL1, NUMB, FBXW7, NR4A3, NR4A1, RPS6KA2, PINX1, RASSF3, RNF144A, TNFAIP3, CTNND1, UBE4B, FBXL13, RASAL2, AZGP1, LIMA1, DDR2, ASXL1, CCNDBP1, AJAP1, PBRM1, BCL10, ADAMTS8, NKX3-1, MTAP, CAV1, DMTF1, SUFU, RASSF4, CCN2, AFAP1L2, PHLPP1, PHLDA3, BIN1, HIPK2, ANXA1, NUAK1, EHD3, AHCYL1, NDRG1, CFTR, PTPN13, CTNNBIP1, DLC1, PROX1, STAT5A, NDN, ALDH1A2, RPA1, PRDM2, USP12, MT1M, BCL6B, MXI1, ALOX15B, WDR11, FAT4, RNASEL, ACVR1C, SSBP2, MAP2K4, RUNX3, CXCR2, WIF1, RB1, SIRT3, GPX3, PLCD1, UNC5D, ABCG2, NOTCH2, HACE1, MCC, NR1I2, ARHGAP29, PTGDR, GSTT1, TNFRSF10A, SIRT1, FOXO4, PML, DUSP26, SPTBN1, AMER1, CAMTA1, TTF1, RBM5, MAL, NF1, PEG3, BNIP3L, MINDY3, AGTR1, ZBTB7C, EXTL2, PPM1A, ADPRH, COPS2, SERPINB5, SEMA3B, ALOX15, ADARB1, THSD1, SPRY4, GADD45A, KDM3A, FOXO1, TMPRSS11A, ATR, SH3GLB1, CTDSPL, CHD1, TES, ZHX2, AXIN2, CEBPD, CNN1, IRF4, LATS1, RTN4, TWIST2, VIM, SMCHD1, NEDD4, DCDC2, LSAMP, CSMD1, ST13, NTRK3, CYGB, ESR2, EPB41L3, MAP3K8, EXTL3, ID4, DUSP6, TNFSF12, FOXO3, PRKAA2, GPC3, KDM3B, PRODH, PPARG, KLK6, MOB1B, DCC, GSN, DNAJB4, SIRT2, WWOX, NFKB1, NRF1, TRIM35, THBD, ALPL, PDGFRL, ARHGEF12, KLF6, PCDHGC3, LITAF, TP63, PDLIM4, CDKN2B, TFPI2, IGFBP3, ZYX, SHPRH, GKN1, RASSF2, NF2, YAP1, PLAAT3, FHL1, PYHIN1, CITED2, CLU, SHISA3, YPEL3, LOX, PPP2CB, CTNNA3, ADAMTS9, TGFBR2, HIRA, FLNA, RNF180, USP33, PLD1, RNF111, UHRF2, SYNPO2, ING4, HBP1, DDX3X, ARL6IP5, ZNF185, RHOBTB2, ANXA7, ROBO1, TGFBR3, ZFP36L2, CUL5, ESRRB, CAT, PAFAH1B1, AKAP12, NNAT, NEDD4L, PPP2R1B, PTPN11, PEA15, KMT2C, TIMP3, TCF4, PTEN, CADM1, LZTS1, MT2A, SFRP5, SPRY2, HSPB7, ZMYND11, JDP2, TSLP, TSC1, RBM6, NFATC1, LTF, CDO1, PCDH9, ERRFI1, PLA2R1, DAPK2, THRA, KL, PTPRK, LRRC4, PDCD4, CABLES1, SRPX, CBL, ARB2A, RHOB, ETV6, EEF1A1, PER2, CYLD, PRKAA1, MYH9, SH2B3, L3MBTL4, FOXC1, BCR, CADM2, MARCKS, SRGAP3, ZBTB4, NOP53, LRIG1, KDM5A, ZFP82, ZNF292, BHLHE41, PLK5, NUP98, NKX2-8, DUSP1, LGALS7, GABARAP, RASSF10, GUCY2C, CXCL12, CRIPTO, LATS2, IRAG1, CXCL14, TRIM13, HCAR2, EI24, DLK1, TET2, DMD, FAS, CCN6, RASL10B, DKK3, SFRP4, BTG2, ATF3, RPRM, FBXO25, BRINP1, LRIG3, CDH17, SALL2, MIA2, SMARCA2, WDR48, NCOA4, IGF2R, PIAS1, DSC3, BCORL1, PIWIL2, KLF5, LRRC3B, TSPAN32, FAT1, RBL2, PLK2, LLGL1, CDKN1A, PRDM11, ZBTB16, WNT5A, TNFRSF10B, ITGA7, HECA, EXT2, NFATC2, PTPRT, SMYD4, BTG3, CD82, CACNA2D3, PLA2G2A, FLCN, EGR1, STARD13, HIVEP3, TOPORS, APC, ECRG4, SP100, ABI2, EPB41, ZDHHC2, LRP1B, PCDH10, RB1CC1, SFRP1, ATM, CEACAM1, RARB, CDH4, SYNM, PGRMC2, PHC3, PDS5B, FXN, CADM3, UIMC1, HTRA1, RBBP8, KIF1B, EXT1, DEFB1, CSRNP1, TANK, FOXP1, PF4, DOK2, EGLN1, SCUBE2, PPM1L, PPP3CC, EYA4, IDH1, SASH1, PTCH1, NGFR, PRDM5, CCDC136, SPARCL1, PRKCB, TRIM32, CMTM5, PLAGL1, TSC22D1, RASSF1, GRIN2A, RCHY1, INTS6, SMAD2, DUSP22, VPS53, UNC5C, AKR1B1, G0S2, PGR, CUL1, MTUS1, MCPH1, ITGB3, VSNL1, TMEFF2, ING5, PLCE1, NPAS2, IKZF2, EPHA2, POU6F2, DAB2, DCUN1D3, IGFBP4, EZH1, GLI1, IRX1, WNT11, TCEAL7, EBF3, DLEC1, SOCS3, EDNRB, KLF4, KLK10, SOX7, LIFR, RASL11A, KCNRG, RASAL1, PPARA, DPH1, KAT5, SGMS1, ING3, INPP4B, BEX2, IGFBP5, PRKAR1A, DDB2, NDRG4, BRD7, CYB5A, RPL10, KLF10, IRAG2, PHLPP2, OLFM4, RPS6KA6, CIZ1, NOTCH1, SETD2, AHR, DACH1, IRF8, TOM1L2, MME, HIVEP1, DIRAS3, MIA, GPC5, HPGD, ILK, FBXO32, STAT3, FYRD1, SOD2, PRR5, TAT, RAP1A, SAA1, CREBBP, EMP1, EPHB6, NDRG2, THRB, ASS1, BMPR1A, ITGB1, CHUK, SIAH1, GGNBP2, PPP1R1B, LEFTY2, EHF, ANGPTL4, ANAPC1, RPL11, RND3, CAVIN3, SIRT4, CDK6, SIK1, IL17RD, ETS2, EIF3F, EFNA5, RASSF8, SOX15, MAP3K4, PRKCE, CEBPA, KANK1, LHX6, EDA2R, PRKN, BLCAP, IQGAP2, EPAS1, UVRAG, ZNF366, FABP3, IFI16, DENND2B, PAIP2, SCGB3A1, IGF1, LXN, SMAD4, GLIPR1, DUSP9, MLH3, BMP2, FBXO31, TBX5, DLG1, DCN, CLDN23, S100A2, NR2C2, BMP4, ACHE, SELENBP1, CDKN1C, DFFA, ELOA, ZFP36, APAF1, EGR2, GALR1, ERBB4, EPHA3, DPP4, UFL1
Column: Table_6.XLSX-Table_S6_List_of_TSGs-TSG_n_589
Caption: reduced in BRCA tumor tissue compared to normal tissue from TCGA (Figures 4A,C and **Supplementary Tables 6**)  Click here for additional data file

Paper: PMC7239993
